Gene lists read by software from the paper's tables and supplementary files (Rummagene). Names were converted to human gene symbols, whatever the organism studied; row order is not kept.

Genes (643): A4GALT, ACBD6, ACHE, ACY1, ADAM22, ADAM23, ADAM9, ADAMTS13, ADAMTSL1, ADH1A, ADH1C, ADH4, AFM, AGER, AGR3, AGRN, AKR1C4, AKR1D1, ALB, ALCAM, ALDH7A1, AMBP, AMIGO1, AMIGO2, AMY1A, AMY2A, AMY2B, ANGPTL1, ANTXR1, ANTXR2, AOC3, APBB1IP, APCS, APLP1, APOA5, APOB, APOC1, APOD, APOE, APOF, APOL1, APOM, ARF1, ARFGAP1, ARFIP2, ARHGAP1, ARHGAP30, ARHGAP36, ARHGDIA, ARHGEF2, ARL15, ARL2, ARL5B, ARSK, ART3, ASGR1, ASPN, ATOX1, ATP1B2, ATP2A3, B3GAT1, B4GALT2, B4GALT6, BCAN, BGN, BMP4, BMP5, BMP6, BMP7, BOC, BPIFA2, BPNT2, BRK1, BTC, C14orf93, C1GALT1C1, C1QL1, C1QL2, C1QL3, C1QTNF9, C1orf162, C1orf56, C2orf66, C3, C6orf58, C7, CA10, CA6, CACNA2D3, CADM2, CAPG, CAPN9, CATIP, CBLN1, CBLN2, CBLN4, CCDC126, CCL14, CCL18, CCL28, CCN4, CD14, CD248, CD36, CD93, CDH17, CDH3, CDK15, CDKN3, CDNF, CELA1, CELA2A, CES1, CFB, CFD, CFH, CFHR1, CFI, CHAC1, CHAD, CHGB, CHI3L1, CHKB, CHL1, CHRDL1, CHST15, CIB1, CILP2, CLEC3B, CLIC5, CLMP, CLPSL1, CLPSL2, CLSTN2, CLSTN3, CLUL1, CMPK1, CNTN1, CNTN2, CNTN4, CNTN5, CNTNAP2, COL10A1, COL11A2, COL1A1, COL28A1, COL2A1, COL5A1, COL6A3, COL9A3, COLEC12, CPLX1, CPLX2, CPM, CPOX, CPT1B, CRABP2, CREBBP, CREG1, CRELD1, CRISP2, CRP, CST1, CST2, CST5, CST6, CSTB, CTRB1, CTSB, CTSV, CTSZ, CXADR, CXCL12, CYB5R3, CYCS, DBI, DCC, DCTN2, DCTPP1, DCUN1D1, DDC, DDR1, DEFA5, DKK3, DLD, DLK2, DLL1, DNAJB13, DNAJB9, DNAJC4, DNER, DPEP1, DPT, DPY30, DSG2, EBI3, ECM1, EDIL3, EEF1AKMT1, EFNA1, EFS, EGFLAM, EGFR, EHD2, EHMT2, EIF1, ELAPOR1, EMC10, EMILIN3, ENG, ENPP5, ENTREP1, EPHA10, EPHA4, EPHA5, EPHA6, EPOR, EPS8L3, ERP29, ERP44, ESM1, EVA1C, EWSR1, F13B, F2, F9, FABP3, FABP4, FAH, FAM174A, FAM177A1, FAM20B, FAM3B, FAM89B, FAP, FBLN1, FBLN7, FBXL4, FCRL4, FCRL6, FDCSP, FGF19, FGF9, FGFBP3, FGFR1, FGG, FLRT3, FLT1, FLT4, FSTL3, GABARAP, GABARAPL1, GAGE2B, GALK2, GALNT1, GALNT13, GAS2, GC, GCK, GDF2, GEM, GFRA1, GGH, GGT5, GH2, GHR, GHRL, GIP, GKN2, GLIPR1, GLIPR2, GLTPD2, GLUD1, GM2A, GMFB, GPC3, GPC6, GPD1, GPNMB, GPR68, GPX3, GRID2, GSN, GSTA1, GSTA2, GUSB, GXYLT1, GZMA, H2AC1, H2AC11, H2AC25, H2BC21, HCAR2, HERC5, HHIP, HLA-E, HMGN1, HNF4A, HPX, HS6ST2, HS6ST3, HSPA1A, HSPB6, HSPG2, HTN3, HTR6, HTRA1, IAPP, IBSP, ICAM5, IDS, IFNAR1, IGDCC4, IGF1, IGF1R, IGFALS, IGFBP1, IGFBP2, IGFBP3, IGFBP4, IGFBP5, IGLON5, IL17RB, IL19, IL1R1, IL1RAP, IL1RN, IL6ST, ILF3, INHBA, INHBC, INS, INSL5, IQCF1, ISLR2, ITIH5, IZUMO1, IZUMO4, JAG1, JPT1, KBTBD11, KCNE5, KHSRP, KIF3A, KIRREL2, KIT, KITLG, KL, KLK10, KLK14, KNG1, L1CAM, LBP, LCP1, LEAP2, LECT2, LEFTY2, LEP, LEPR, LGALS3BP, LGALS4, LGALS9, LIFR, LILRA5, LIPG, LMAN2, LRP1, LRP8, LRRC15, LRRC4, LRRTM2, LRTM2, LSAMP, LSP1, LTBP4, MAG, MAPK6, MARCKSL1, MASP1, MATN3, MBD1, MCAM, MCTS1, MDGA1, MDGA2, MED11, MERTK, MET, MFAP2, MGAT3, MGAT5, MGP, MIA, MMP2, MPG, MRC2, MRPL21, MSMB, MSMP, MUSK, MXRA8, MYOC, NAB1, NAGPA, NCAM1, NCAM2, NCAN, NECTIN1, NEGR1, NELL1, NEO1, NEU1, NLGN1, NLGN2, NOTCH1, NOTCH2, NOTCH3, NPTN, NPTX1, NPTXR, NPY, NQO2, NRCAM, NRP1, NRP2, NRXN3, NTF3, NTM, NTRK3, NUCB1, NUCB2, NXPH2, OAF, OBP2B, OLFML3, OMD, OMG, OXT, PAPPA2, PCDH10, PCDH17, PCDHA4, PCDHGC3, PCSK1, PCSK1N, PDGFRL, PEAR1, PHB2, PHGDH, PHOSPHO1, PIANP, PIP, PLA2G1B, PLA2G7, PLA2R1, PLAT, PLAU, PLBD1, PLCG1, PLOD2, PLOD3, PLS3, PLXNA1, PMPCA, PNLIP, PNMA2, POMC, POSTN, PPP1R10, PPP1R1A, PPP2R3A, PRKRA, PRLH, PROK2, PRSS1, PRSS22, PRSS27, PRSS8, PRTG, PSAT1, PSMB3, PSMB9, PSPN, PTGFRN, PTGR1, PTPRD, PTPRU, PUDP, PXDN, PYCARD, PZP, QPCTL, QSOX2, RAB26, RARRES2, RBM39, RBP5, RBP7, RCAN3, RCN3, REG1A, REG1B, REG3A, REN, RFX5, RGMA, RGMB, RGS4, RIC8A, RIDA, RNASE1, RNASE4, RNASE6, ROBO2, ROR1, RPL11, RPL30, RPS20, RSPO4, RTN4R, S100A13, S100A14, SAA1, SAP18, SCARF2, SCG3, SCGB3A1, SCN3B, SCO1, SCUBE3, SDC3, SELENOF, SELPLG, SEMA3C, SEMA3E, SEMA4B, SEMA4C, SEMA6D, SERPINA3, SERPINC1, SERPIND1, SERPINE1, SERPINF1, SEZ6L, SFTPD, SHBG, SIGLEC12, SLC35G2, SLC6A14, SLIT2, SLITRK1, SLITRK3, SLITRK4, SLITRK5, SLITRK6, SMAD2, SMIM9, SNRPA, SOCS3, SORCS1, SPATA24, SPINK14, SPINK5, SPINK7, SPINK9, SPINT1, SPOCK2, SPON1, SPP1, SPR, SPSB1, SRA1, SRSF6, SRSF7, SSR1, ST3GAL1, ST3GAL6, ST6GALNAC3, ST6GALNAC6, STX1A, SULF2, SUMO2, TBCA, TCEAL7, TCN1, TCP11L1, TEK, TF, TFF1, TFF2, TFPI, TFRC, TGFB3, TGFBR3, THAP4, THBS4, THPO, THY1, TIMP1, TIMP4, TINAGL1, TMEM132A, TMEM132B, TMEM132C, TMEM132D, TNC, TNFAIP6, TNFRSF1A, TNFRSF1B, TNFSF12, TNFSF14, TNXB, TOM1L1, TPP1, TPT1, TRA2B, TRAPPC3, TREM1, TREM2, TSEN15, UBE2G2, UBL3, UBL5, UGDH, UNC5D, UNG, UST, VAV3, VEGFA, VOPP1, VSIG4, VSTM1, VTN, WDR5, WFIKKN2, WIF1, WRNIP1, WTAP, YWHAE, ZCCHC17, ZG16B, ZHX3, ZNF483
Column: ALZ-21-e70261-s002.xlsx-STable2-Unnamed_3

Genes (24): ADAMTS13, ALB, APLP1, C1QL3, CSTB, DNAJB9, EPHA4, HTRA1, IGFALS, IGFBP2, IGLON5, NOTCH1, OMG, PLBD1, PLS3, PROK2, RIC8A, SCO1, SERPINC1, SLITRK3, SUMO2, TNFSF12, TRAPPC3, UBE2G2
Column: ALZ-21-e70261-s002.xlsx-Stable3-Unnamed_3

Paper: PMC12089079
